Paper: PMC12572083
Source: Rummagene, which extracts columns of genes from supplementary tables. Genes are given as human symbols even where the study used another organism, and not in the table's order.

Column: 12033_2024_1293_MOESM2_ESM.xlsx-down-Symbol
Genes (366): ABCG2 ACOX2 ACSF2 ACTA1 ACTA2 ACTC1 ACTG2 ADCY5 ADGRA2 AFAP1L2 AHNAK2 AKAP19 AKR1B1 ALDH1A2 ANGPT1 ANGPTL1 ANO1 ANO6 ANXA1 ANXA2 ANXA6 AOC1 AOX1 APOBEC3C APOBEC3G AQP2 ARHGAP23 ARL4D ARMCX1 ASB2 ATP1A2 ATP1B1 ATP2B4 AVPI1 B3GNT9 BEX1 BMERB1 BMP5 BNIPL C12orf75 C19orf33 C1QTNF1 C7 C8orf88 CA14 CA3 CALD1 CAPG CAPN6 CAV1 CAV2 CAVIN1 CAVIN2 CCDC69 CCDC8 CCK CCND2 CD177 CD38 CD40 CDC42EP3 CDO1 CES1 CFL2 CHP2 CHRDL1 CHST2 CKM CLCA2 CLDN2 CLIC6 CLIP3 CLU CNN1 CNTFR CNTN1 COL17A1 COL4A6 CPA6 CPAMD8 CPED1 CRABP2 CRTAC1 CRYAB CSRP1 CSTA CTF1 CXCL13 CXCL17 CYP27A1 CYP3A5 CYP4B1 CYP4F22 DAAM2 DAPL1 DDIT4 DEFB1 DES DKK3 DLK2 DMD DNAJB4 DNAJB5 DPT DPYSL3 DSC3 DUOX1 DUOXA1 DUSP2 ECRG4 EDNRA EDNRB EFEMP1 EFEMP2 EFNB1 EFS EHD2 EMX2 EPHA2 FABP3 FADS2 FAM107A FAM110C FAXDC2 FBXO17 FERMT2 FGFR2 FHL1 FLNA FLNC FLRT3 FOXI1 FOXQ1 FRMD6 FXYD6 G0S2 GAS1 GATA3 GGT6 GJA1 GJB5 GJC1 GNAO1 GNAZ GPR87 GPRC5B GPX2 GPX3 GSTM1 GSTM3 GSTM5 GSTP1 HBB HOXD13 HSD17B13 HSPB6 HSPB7 HSPB8 ID1 ID3 ID4 IER3 INMT IRAG1 ITGA2 ITGB4 ITGB6 ITPR1 JAZF1 JPH2 JPH4 KANK2 KCNAB1 KCNJ3 KCNJ8 KCNK3 KCNMA1 KCNMB1 KCTD14 KIAA1210 KITLG KRT13 KRT14 KRT15 KRT16 KRT17 KRT19 KRT23 KRT4 KRT5 KRT7 LAMB3 LDB3 LGALS3 LGR6 LIMS2 LMO3 LMOD1 LPAR1 LPCAT2 LSAMP LTF MAL MAOB MAP1B MAP3K20 MASP1 MBNL2 MCC ME1 MEIS2 MFSD2A MME MSLN MSRB3 MUC6 MXRA7 MYH11 MYL9 MYLK MYOCD MYOF MYZAP NCAM1 NCS1 NDP NDRG2 NEFH NEXN NPPC NSG1 NT5E NTN4 NUDT10 NYNRIN OGN OLFM4 PAEP PALLD PAQR8 PARM1 PATE1 PATE4 PCDH7 PCP4 PCP4L1 PDE5A PDK4 PDLIM1 PDZRN4 PENK PGAP4 PGM5 PI16 PIP PLA2G2C PLA2G4A PLAC9 PLBD1 PLEKHA2 PLN PLP2 PLS3 PNMT POPDC2 PPP1R12B PPP1R14A PPP1R3C PRDM8 PRKCB PRRG4 PTGDS PTGIS PTGS1 PTGS2 PYGM QPRT RAB9B RASL12 RBFOX3 RBP1 RBPMS RCAN2 RHOB RND3 ROR2 RRAS S100A14 S100A16 S100A6 SBSPON SCARA3 SCGB1A1 SCGB2A1 SCGB3A1 SCNN1A SEMG1 SEMG2 SERPINA5 SERPINB1 SERPINB5 SERPINF1 SGCA SGK1 SLC14A1 SLC16A5 SLC26A3 SLC2A5 SLC39A2 SLITRK6 SLPI SMIM10 SMOC1 SMTN SNAI2 SNAP25 SNCG SORBS1 SOX15 SPARCL1 SPART SPINK2 SPOCK3 SPON1 SRD5A2 ST6GALNAC4 STAC STAC2 STK26 SVIL SYNM SYNPO2 TAGLN TBX4 TCEAL2 TCF7L1 TENT5B TGFB1I1 TGFB3 TGFBR3 TGM4 TINAGL1 TMEM200B TMEM252 TMEM35A TMEM47 TMT1A TNS1 TNS4 TP63 TPM1 TPM2 TRIM29 TSPAN18 TUBA4A UNC5B UPK1A VCL VTCN1 VWA5A WFDC1 WFDC2 WIF1 ZNF185 ZNF516 ZNF750

Column: 12033_2024_1293_MOESM2_ESM.xlsx-up-Symbol
Genes (163): ABCC4 ACSM1 ADM2 ADRB1 ALDH1A3 AMACR APOC1 APOE APOF ARFGEF3 ARHGEF26 ARHGEF38 ASPN B3GAT1 B3GNT6 B4GALNT4 BCAM BEND4 BIK BOP1 C2orf72 CACNA1D CAMKK2 CENPN CGREF1 CLDN3 CLDN8 COL2A1 COL9A2 COLEC12 COMP CRACR2B CREB3L4 CST2 DBNDD1 DLX1 DNAH5 DNASE2B DUS1L ENTPD5 EPCAM ERG ERVH48-1 ESRP2 F5 FABP5 FAM222A FASN FEV FFAR2 FGFRL1 FNDC10 FOLH1 FOXA1 GAL GALNT7 GCNT1 GDF15 GJB1 GLYATL1 GMDS GOLM1 GPR160 H2AC25 H2AC8 H3C10 H4C5 HES4 HOXB13 HOXC4 HOXC6 HPN HSF4 IQANK1 KLK15 KLK2 KLK3 KLK4 LENG9 LFNG LRIG1 LRRC26 LUZP2 MARCKSL1 MESP1 MMP26 MMP9 MRPL41 MS4A8 NKAIN1 NKX3-1 NUDT8 NUP210 OR51C1 OR51E1 OR51E2 PAQR6 PDLIM5 PHGR1 PKIB PLA2G2A PLA2G7 PMEPA1 PODXL2 PPP1R14B PRAC1 PRAC2 PRR16 PRR36 PRSS8 PTP4A3 PYCR1 RAB17 RAB3B RAC3 RAP1GAP RGS10 RHPN1 RPL22L1 SAPCD2 SBK1 SDK1 SERPINA11 SFRP4 SFTPA2 SH3RF1 SIM2 SLC19A1 SLC43A1 SLC45A2 SLC45A3 SLC4A4 SMPDL3B SMS SPDEF SPON2 SPTBN2 SRARP STEAP1 STX19 TBX1 TDRD1 TFF3 TGM3 THBS4 TLCD1 TMC5 TMEM132A TMEM178A TMEM184A TMEM238 TMEM45B TMSB15A TP53INP1 TRIB1 TRIM36 TRPM4 TRPM8 TSPAN1 TUBB2A TWIST1 UBE2C VSTM2L
